Paper: PMC9886283 (part 218 of 238)
Gene lists read by software from the paper's tables and supplementary files (Rummagene). Names were converted to human gene symbols, whatever the organism studied; row order is not kept.

Column: Table1.XLSX-target_module_dn_symbol-Unnamed_184
Caption: Click here for additional data file
Genes (2487): AAMP AASDHPPT ABCA2 ABCB4 ABCB9 ABCC1 ABCC2 ABCC4 ABCE1 ABCF2 ABCF3 ABHD10 ABHD14A ABLIM1 ABT1 ACACA ACAD8 ACAT1 ACAT2 ACBD3 ACD ACKR4 ACOT7 ACOT9 ACP1 ACSM3 ACSS3 ACTL6A ACTR6 ACVR1B ACYP1 ADAM17 ADAMTS2 ADAMTS6 ADAMTSL3 ADCK2 ADCY3 ADCY7 ADCY8 ADCY9 ADGRA3 ADGRE5 ADGRL1 ADH1C ADH5 ADI1 ADM ADM2 ADNP2 ADO ADORA3 ADSS2 AFF1 AGFG2 AGK AGO1 AGTPBP1 AHI1 AHNAK AHSA1 AIDA AIMP2 AIRIM AKAP17A AKIRIN1 AKR1B1 ALCAM ALDH18A1 ALDH3B2 ALDH8A1 ALDH9A1 ALG5 ALG6 ALMS1 ALOX12 ALOX15B ALOXE3 AMD1 AMMECR1 AMOT AMPD2 AMT ANAPC1 ANAPC15 ANGEL1 ANKEF1 ANKHD1 ANKMY2 ANKRD10 ANKRD17 ANKRD26 ANKRD27 ANP32B ANP32E ANXA1 ANXA2 ANXA5 ANXA6 ANXA7 AOC2 AP1B1 AP1G1 AP1G2 AP1S2 AP2S1 AP4E1 AP5Z1 APBB1IP APEH APEX1 APOBEC2 APOBEC3G APOL1 APOL6 APOM APPBP2 ARCN1 ARF5 ARFIP2 ARG2 ARHGAP1 ARHGAP10 ARHGAP32 ARHGAP33 ARHGAP35 ARHGAP45 ARHGEF10 ARHGEF10L ARHGEF28 ARHGEF6 ARHGEF9 ARID4A ARK2N ARL2 ARL6IP1 ARL6IP4 ARMCX1 ARMCX5 ARMCX6 ARNT2 ARPC1A ARPC2 ARPC5 ARPC5L ARPP19 ARSB ART4 ARVCF ASAP1 ASB9 ASCC1 ASCC2 ASF1B ASH2L ASNS ASNSD1 ASTE1 ASXL1 ASXL2 ATAD2B ATF1 ATG2A ATG3 ATIC ATM ATMIN ATN1 ATP11A ATP13A3 ATP1A3 ATP1B1 ATP2B1 ATP2C1 ATP2C2 ATP5F1B ATP5F1C ATP5F1D ATP5IF1 ATP5MG ATP5PB ATP5PD ATP6AP1 ATP6V0E1 ATP6V1A ATP6V1B2 ATP6V1D ATPAF2 ATXN2L AUH AURKB AUTS2 AVPR1A B2M B3GALT4 B4GAT1 BABAM2 BAG2 BAG3 BAIAP2 BASP1 BAZ1B BAZ2A BCAR3 BCCIP BCL10 BCL11B BCL7A BCLAF1 BECN1 BEND5 BET1 BEX1 BEX3 BFSP1 BGN BICRA BIRC3 BIRC5 BLK BLM BLNK BLTP1 BLTP2 BLVRA BMP6 BMPR1A BMS1 BORA BPTF BRD1 BRD3 BRD8 BRINP1 BRINP3 BSN BTBD2 BTBD8 BUB1 BUB1B BUB3 BUD23 BUD31 BYSL C14orf132 C1GALT1 C1GALT1C1 C1QBP C1QTNF1 C1R C1S C2CD2 C2CD2L C2orf72 C3orf18 C3orf52 C5AR1 C5orf15 C6orf62 C7 C8orf33 C9orf40 CA12 CA2 CACFD1 CACNA1A CACNA1C CACNA1I CACNA2D3 CACNG2 CACNG3 CACTIN CALCOCO2 CALCRL CALU CAMK1G CAMK4 CAND1 CANT1 CAP1 CAPG CAPN11 CAPN15 CAPN2 CAPZA2 CARD8 CARF CARTPT CASC3 CASD1 CASK CASKIN2 CASP9 CASS4 CAT CBLC CBLN1 CBR1 CBX3 CBX8 CCDC177 CCDC181 CCDC186 CCDC25 CCDC59 CCK CCL16 CCL5 CCNA2 CCNB1IP1 CCNC CCND1 CCND3 CCNF CCNJ CCPG1 CCR5 CCRL2 CCT4 CCT5 CCT7 CD151 CD160 CD163 CD164 CD27 CD320 CD55 CD6 CD68 CD74 CD79A CD81 CD86 CD8A CDC123 CDC14B CDC20 CDC25A CDC25B CDC42EP1 CDCA8 CDH13 CDH19 CDH2 CDIP1 CDK10 CDK14 CDK20 CDK2AP1 CDK2AP2 CDK5RAP2 CDKN1A CDON CDR2 CDS2 CENPA CENPF CENPI CENPN CENPO CENPU CEP135 CEP162 CEP164 CEP295 CEP57 CERK CFAP20 CFAP46 CFAP74 CFH CHEK2 CHERP CHI3L2 CHKB CHMP1A CHMP2B CHMP4A CHP2 CHPT1 CHSY1 CHTOP CIC CIDEC CKAP5 CKS2 CLCA4 CLDN15 CLEC10A CLEC16A CLEC2D CLEC5A CLIC4 CLIC5 CLINT1 CLIP2 CLIP4 CLN8 CLP1 CLSTN1 CLTC CLTCL1 CLUH CLUL1 CMAS CNKSR1 CNKSR2 CNN1 CNOT1 CNOT8 COA1 COASY COG4 COG5 COG7 COIL COL18A1 COL8A2 COL9A2 COLQ COMMD4 COPS5 COPS7A COPZ1 COQ6 CORT COTL1 COX11 COX15 COX17 COX6B1 COX7B COX7C COX8A CPD CPE CPNE3 CRADD CRCT1 CREB1 CREB3L1 CREBL2 CRELD2 CRK CRKL CRYL1 CRYZ CRYZL1 CS CSE1L CSK CSNK1G1 CSNK1G2 CSNK2A2 CSNK2B CSPG5 CSRNP3 CSRP1 CST3 CST6 CSTB CSTF2 CTBP1 CTDP1 CTF1 CTNNAL1 CTNND1 CTR9 CTSF CTSL CTSS CUL4B CUTC CUX2 CWF19L1 CXCL10 CXCL12 CXCL3 CXCR2 CXCR3 CXXC1 CYB561D2 CYB5B CYBRD1 CYCS CYFIP1 CYFIP2 CYP11A1 CYP19A1 CYP2D6 CYP39A1 CYP4F3 CYP51A1 CYRIA CYTH3 CYTIP DAG1 DAP DAPK2 DAPP1 DAZAP1 DAZAP2 DBP DCAF4 DCAF8 DCK DCLK2 DCLRE1A DCLRE1C DCP1A DCPH1 DCTD DDA1 DDAH1 DDB1 DDB2 DDX18 DDX23 DDX24 DDX39A DDX3X DDX46 DDX50 DDX54 DDX56 DEAF1 DECR2 DENND4B DENND4C DENR DET1 DFFA DGKA DHODH DHPS DIP2A DIPK1A DIPK2B DIS3 DIXDC1 DKK1 DLAT DLC1 DLD DLEC1 DLG3 DLG5 DLGAP5 DLL3 DMAC2 DMTN DMXL1 DNAAF1 DNAAF11 DNAH17 DNAI4 DNAJA1 DNAJA3 DNAJB1 DNAJB5 DNAJC1 DNAJC10 DNAJC11 DNAJC9 DNAL4 DNASE1 DNASE1L1 DNM3 DNMBP DNPEP DOCK1 DOK3 DOK4 DPH2 DPP3 DPP8 DPT DPY19L1 DPYSL4 DR1 DRAP1 DRC11 DSC1 DSE DTWD1 DTX3 DUS1L DUSP12 DUSP14 DUSP4 DUSP8 DVL2 DYNC1H1 DYNC2H1 DYNC2I1 DYNLL1 DYRK1B E2F8 EAPP ECHS1 ECPAS EDC4 EDEM1 EDF1 EDRF1 EEA1 EED EEF1A1 EEF1B2 EEF1E1 EFCAB14 EFCC1 EFEMP2 EFHD2 EFNA3 EFNB1 EFR3B EFS EGLN3 EHD3 EIF1 EIF1B EIF2S1 EIF2S2 EIF3E EIF3F EIF3H EIF3M EIF4A1 EIF4B EIF4G2 EIF5A2 EIF6 ELAPOR1 ELAVL2 ELF1 ELF4 ELK3 ELMO1 ELOVL1 ELOVL4 ELP5 EMC3 EML1 ENDOG ENO1 ENOX2 ENTPD7 EPB41L2 EPHA2 EPHA4 EPHA5 EPHB1 EPN3 EPPK1 ERCC5 ERH ERICH1 ERN1 ERO1A ERP29 ESPL1 ETV1 ETV3 EVL EWSR1 EXO1 EXOC1 EXOC7 EXOSC5 EXOSC8 EYA2 EYA3 EZH2 F2R F3 FAAH FABP5 FAF1 FAM110B FAM111A FAM114A2 FAM171A1 FAM216A FAM222B FAM3C FAM53B FAM53C FANCG FARS2 FAS FASTKD5 FBLN5 FBN2 FBXL14 FBXL18 FBXL7 FBXO42 FBXO5 FBXW2 FBXW4 FCER1A FCGBP FCN1 FDFT1 FERMT2 FEZF2 FGD1 FGF13 FGF5 FGR FH FHIP2B FHL2 FHL5 FIS1 FJX1 FKBP10 FKBP14 FKBP3 FKBP4 FKBP5 FKTN FLOT2 FLRT3 FLT3LG FMR1 FN1 FN3KRP FNBP4 FNDC3B FNTA FOLR3 FOSL1 FOXC2 FOXF1 FOXJ2 FOXM1 FOXN1 FOXP3 FOXRED2 FPGS FRAT2 FRK FRMD4B FRMPD4 FRS2 FSD1 FSTL1 FTH1 FTSJ3 FUBP1 FURIN FUS FUT6 FXR1 FXR2 G3BP1 GAA GABARAPL1 GABBR1 GABPB1 GABRA3 GABRA4 GADD45GIP1 GAL3ST4 GALE GALNT1 GALNT10 GALNT12 GANAB GAREM1 GATD3 GBX2 GCA GCAT GCNT1 GDAP1 GDAP2 GDF15 GDPD2 GEMIN2 GEMIN4 GEMIN6 GET1 GFER GFPT1 GFUS GGH GGNBP2 GID4 GID8 GINS1 GIPC1 GJA1 GJA5 GJB3 GLB1 GLDC GLE1 GLI3 GLOD4 GLRX2 GLRX3 GLS2 GLT8D2 GMDS GMFB GMFG GMIP GMPPA GNA13 GNAI2 GNAI3 GNAS GNAZ GNB2 GNG11 GNG4 GNPDA1 GNRH1 GNS GOLM1 GOT1 GPAA1 GPC5 GPN1 GPN2 GPN3 GPNMB GPR137B GPR143 GPR176 GPR3 GPRASP1 GPS1 GPT GPX4 GRAP GRB2 GRB7 GREM1 GRIK4 GRINA GRM3 GRN GRPEL1 GSDMB GSK3B GSS GSTA3 GSTM3 GSTP1 GTF2E1 GTF2E2 GTF2H1 GTF2H5 GTF3A GTF3C5 GTPBP1 GTPBP3 GTPBP4 GTPBP8 GTSE1 GYS1 GZMA GZMK H1-0 H1-2 H2AC8 H2AX H2BC11 H2BC21 H2BC9 HAAO HACD2 HACD3 HADH HAL HARS2 HAUS4 HDAC11 HDAC6 HDDC2 HECA HERC5 HES2 HEXB HEY1 HGF HGSNAT HIBCH HIC1 HIF3A HIGD1A HIP1 HIPK1 HIPK2 HIRIP3 HIVEP1 HK1 HLA-A HLA-DPB1 HLA-DQB1 HLTF HMCES HMG20B HMGA1 HMGB2 HMGCL HMGCR HMGCS1 HMGN2 HMGN4 HMGN5 HMGXB4 HMMR HNRNPA1 HNRNPA2B1 HNRNPAB HNRNPD HNRNPDL HNRNPF HNRNPR HNRNPUL1 HOMER3 HOXA5 HPRT1 HPS1 HPSE2 HRK HROB HS3ST2 HSBP1 HSD11B2 HSD17B10 HSD17B11 HSD17B12 HSDL2 HSF2 HSP90AA1 HSP90B1 HSPA4L HSPB1 HSPB3 HSPD1 HSPG2 HTATIP2 HTRA2 HUWE1 IARS2 IBTK ICAM1 ICAM3 ICMT ICOSLG IDE IDH1 IDI1 IDS IDUA IER2 IFI16 IFI6 IFNAR1 IFRD2 IFT38 IFT46 IFT70A IGF1R IGF2BP2 IGFBP4 IGSF9B IK IL17RC IL18R1 IL1RN IL32 IL36R IL4R IL6ST ILK ILKAP IMPA1 IMPA2 IMPACT IMPDH1 ING1 INHBA INPP1 INPP5D INPP5E INPP5K INSR INTS12 INTS14 INTS9 IPO13 IPO5 IPO7 IPO8 IQCB1 IQCE IQGAP1 IRAK3 IRF9 ISYNA1 ITGA5 ITGB1BP1 ITGB5 ITGB7 ITPA ITPK1 ITPR3 ITSN1 IZUMO4 JADE3 JCAD JHY JPT1 JUN KALRN KANK2 KANSL2 KAT7 KATNB1 KAZALD1 KBTBD4 KCMF1 KCNC4 KCNH6 KCNJ12 KCNJ15 KCNJ2 KCNJ4 KCNJ6 KCNK10 KCNK15 KCNK7 KCNMA1 KCNMB2 KCNMB3 KCNN4 KCNV1 KCTD13 KCTD7 KDELR2 KDM5A KDM8 KDR KDSR KEAP1 KERA KHDRBS1 KHDRBS2 KIAA0232 KIAA0319 KIAA0319L KIAA1549L KIF14 KIF15 KIF16B KIF18B KIF20A KIF23 KIF2C KIF3C KIF4A KIFC1 KIRREL1 KITLG KL KLHL24 KLHL25 KLKB1 KPNA3 KRT1 KRT10 KRT14 KRT2 KRT7 KRT8 L3MBTL1 LAIR1 LAMA4 LAMC1 LAMP2 LANCL1 LARP1 LARP4B LARS2 LCOR LCP2 LDAH LDHA LEP LGALS4 LHFPL2 LHX2 LIFR LIG1 LILRB1 LIMCH1 LIN7C LIPA LIPG LITAF LLGL1 LONP1 LPAR2 LPAR6 LPXN LRBA LRPAP1 LRRC1 LRRC23 LRRC36 LRRC41 LRRC8B LRRTM4 LSG1 LSM2 LSM4 LSM5 LSM7 LSM8 LSR LTB LTBP2 LUC7L2 LY6D LY6G6C LYL1 LYRM1 LYRM4 LYVE1 LZTR1 LZTS1 MAB21L4 MACF1 MACIR MACO1 MAD2L1BP MAG MAGED1 MAGEH1 MAK16 MAN2B1 MAN2C1 MAOA MAOB MAP1S MAP2K3 MAP2K6 MAP2K7 MAP3K4 MAP4K2 MAP4K4 MAPK1IP1L MAPK7 MAPK8IP2 MAPK8IP3 MAPKAP1 MAPRE1 MAPRE3 MARCKSL1 MARK1 MARK2 MARK3 MAST1 MAX MAZ MBNL1 MBTD1 MC4R MCAT MCM2 MCM3 MCM5 MCM6 MCM7 MCUB MCUR1 MDFIC MDH2 ME1 ME2 MEA1 MECR MED13 MED15 MED22 MED24 MED25 MED6 MED7 MEGF8 METAP1 METTL1 METTL16 METTL5 METTL9 MFAP2 MFGE8 MFNG MGAT2 MGAT3 MGAT4A MGAT4B MGLL MGST2 MICAL1 MICALL2 MICB MIER2 MIF MIIP MINDY3 MIOS MIS18BP1 MKI67 MKRN2 MLEC MLH3 MLLT11 MLST8 MMP24 MMP3 MMRN2 MOAP1 MORF4L2 MPP2 MPRIP MPZL1 MRE11 MRFAP1L1 MRM3 MROH7 MRPL12 MRPL15 MRPL19 MRPL20 MRPL23 MRPL24 MRPL3 MRPL39 MRPL42 MRPL44 MRPL46 MRPL48 MRPL49 MRPS11 MRPS12 MRPS16 MRPS2 MRPS22 MRPS33 MRPS35 MRPS7 MRTFA MRTFB MRTO4 MS4A2 MSANTD2 MSH6 MSL1 MSN MT2A MTCL2 MTERF3 MTHFD2 MTHFS MTO1 MTR MUC5B MUL1 MXD4 MYBPH MYC MYCBP MYF5 MYL6B MYLK MYO1C MYO5A MYO5C MYOZ2 MYT1 MZF1 MZT2A N4BP2L1 N4BP3 NAA15 NAAA NAB1 NABP2 NAE1 NAIP NALF2 NANS NAP1L4 NARF NASP NAT10 NAXD NBEA NCAM2 NCAPD3 NCAPG NCAPH NCDN NCK2 NCOA1 NCOA4 NCOR2 NDRG4 NDST1 NDUFA3 NDUFA5 NDUFA8 NDUFB1 NDUFB11 NDUFB2 NDUFB3 NDUFB5 NDUFB8 NDUFS3 NDUFS6 NDUFS8 NEB NECAB3 NECTIN1 NEDD4 NEK1 NEK4 NEK7 NEK9 NELL2 NEMP1 NET1 NEU3 NEUROD2 NFATC1 NFATC2IP NFATC4 NFIL3 NFKBIE NFKBIL1 NGRN NHLH1 NHLH2 NID1 NINL NIPAL3 NIPSNAP1 NISCH NIT1 NLE1 NLRP1 NME3 NME5 NNT NOAZFP NOC3L NOL9 NOLC1 NOP16 NOP56 NOSIP NOTCH2 NOX4 NPDC1 NPEPL1 NPM1 NPRL3 NQO1 NR1H2 NR1H3 NR2F2 NR4A3 NR5A2 NRBF2 NRDC NRG2 NRIP1 NRXN2 NSD3 NSG1 NSMCE4A NSMF NT5DC2 NTHL1 NUCKS1 NUDCD3 NUDT1 NUDT4 NUMA1 NUMB NUP155 NUP205 NUP54 NUP58 NUP62 NUP85 NUP88 NUP93 NVL NXF1 NXPH4 NXT1 OASL ODC1 OGDH OLA1 OLFML1 OLFML2B ORC6 OSBPL10 OSGIN1 OSGIN2 OSTM1 OTUB1 OXA1L OXLD1 OXSM OXSR1 OXTR P2RX5 P2RX7 P3H4 P4HA1 PA2G4 PACC1 PACS2 PAFAH1B3 PAFAH2 PAICS PAIP1 PAK2 PAK3 PAK4 PAPSS2 PAQR3 PARG PARM1 PARN PARP1 PARP11 PARP2 PARP3 PARP6 PARP8 PARPBP PATZ1 PAX6 PBRM1 PCBD1 PCBP4 PCDH1 PCDH12 PCDH7 PCDHA9 PCDHGC3 PCGF1 PCM1 PCMT1 PCNA PCNP PCNX4 PCOLCE PCSK1N PDCD6IP PDE1B PDE2A PDE5A PDE6B PDE6D PDE8B PDGFC PDGFRA PDHX PDK3 PDLIM4 PDP1 PDPK1 PDPR PDXK PDZD8 PDZRN3 PEBP1 PECR PELI2 PEX11A PEX2 PEX5 PEX5L PEX6 PFDN4 PFDN6 PFKL PFKP PFN1 PGAM1 PGAP4 PGAP6 PGGT1B PGK1 PGM1 PHB1 PHB2 PHC2 PHF2 PHF24 PHKB PHLDB1 PHTF2 PHYH PHYHIP PI4K2A PI4KA PIEZO1 PIGC PIGH PIGL PIH1D1 PIK3C2B PIK3CA PIK3CB PIK3R4 PIK3R5 PIKFYVE PIP4K2B PIP5K1C PITPNB PITRM1 PITX2 PJA1 PKM PKMYT1 PKN2 PLA2G3 PLA2G4A PLA2R1 PLAUR PLCH2 PLCL1 PLD2 PLEKHA5 PLEKHA6 PLEKHG6 PLEKHH3 PLEKHM1 PLEKHM2 PLEKHO1 PLGRKT PLK1 PLLP PLOD1 PLP1 PLSCR1 PLSCR3 PLSCR4 PLVAP PLXNA2 PLXNA3 PLXNB2 PLXNB3 PLXNC1 PLXND1 PMF1 PMP2 PMPCA PNMA1 POGLUT2 POLA2 POLB POLDIP2 POLE2 POLI POLL POLR2A POLR2B POLR2H POLR2L POLR3D POLR3F POLR3G POLR3K POMT2 POP5 POPDC3 POU3F3 PPA2 PPARD PPCS PPFIA2 PPFIA4 PPIB PPID PPIE PPIF PPM1D PPM1E PPM1F PPOX PPP1CA PPP1CB PPP1CC PPP1R14B PPP1R16B PPP1R17 PPP1R2 PPP1R26 PPP1R37 PPP1R8 PPP2CA PPP2R1A PPP2R1B PPP2R5C PPP6R2 PPWD1 PRC1 PRCP PRDM1 PRDM10 PRDM13 PRDM2 PRDM5 PRDX1 PRDX3 PRDX6 PREB PRELID3B PRELP PREPL PRIM1 PRIM2 PRKAA2 PRKACA PRKAG1 PRKAR2A PRKCD PRKCZ PRKD1 PRKDC PRMT5 PROS1 PRPF18 PRPF4 PRPF8 PRR5 PRRC1 PRRC2B PRSS12 PRSS16 PRSS23 PSD4 PSG2 PSIP1 PSMA1 PSMA3 PSMA4 PSMA7 PSMB2 PSMB4 PSMB5 PSMB6 PSMB7 PSMD1 PSMD13 PSMD2 PSMD4 PSMD6 PSMD9 PSME1 PSME3 PSMF1 PSMG1 PSMG2 PSTPIP1 PSTPIP2 PTAFR PTBP1 PTCD3 PTCH1 PTDSS2 PTEN PTGDR PTGS2 PTH1R PTK2B PTMA PTOV1 PTP4A2 PTPN14 PTPN21 PTPN7 PTPRC PTPRF PTPRH PTPRN PTPRT PTRH2 PTS PTTG1 PUF60 PUM1 PUM3 PURA PUS7 PVALB PXN PYCR1 PYGB PYGL PYGM PYGO1 QRSL1 QTRT1 R3HCC1 R3HCC1L RAB11FIP3 RAB14 RAB1A RAB21 RAB3GAP1 RAB6B RABGAP1 RABGGTA RABIF RACGAP1 RAD54L RAD9A RAE1 RAI2 RALGPS2 RAN RANBP10 RANBP9 RAP2C RAPGEF5 RARRES2 RASA2 RASAL2 RASGRP1 RBBP7 RBM14 RBM34 RBM42 RBM47 RBM6 RBMX RBP1 RBPMS RCBTB2 RCC1 REC8 RECQL RELA RER1 RERE RETREG3 RFC2 RFC3 RFC5 RFNG RFPL2 RFTN1 RFX3 RFX5 RGCC RGP1 RGS12 RGS5 RHBDD3 RHBDF2 RHCE RHEB RHOA RHOBTB1 RHOBTB2 RHOBTB3 RIC3 RIPK1 RLN2 RMDN1 RNASEH1 RNASEH2A RND2 RNF10 RNF126 RNF25 RNF39 RNF4 RNH1 RNMT RNPEPL1 ROBO1 ROBO4 RORA RP2 RPA1 RPA3 RPL11 RPL12 RPL15 RPL17 RPL19 RPL23A RPL24 RPL26L1 RPL27 RPL27A RPL28 RPL3 RPL30 RPL35 RPL35A RPL36 RPL36AL RPL37 RPL41 RPL6 RPLP0 RPLP1 RPN1 RPN2 RPP30 RPP40 RPRD2 RPRM RPS12 RPS14 RPS15A RPS16 RPS17 RPS19 RPS2 RPS20 RPS23 RPS24 RPS27 RPS27L RPS3A RPS6KA3 RPS6KA6 RPSA RRAGA RRAS RRM1 RRP1 RRP15 RRP1B RRP9 RSRC1 RTN2 RTP4 RTRAF RUBCN RUFY1 RUSC2 RUVBL1 RWDD2B RYK S100A10 S100A11 S100A13 S100A5 S100A6 S100A8 S100B SACK1E SACM1L SACS SAE1 SAFB SAMD4A SAP30 SAP30BP SAR1A SARDH SATB2 SAV1 SBF1 SCAF11 SCAF8 SCAMP2 SCAND1 SCARB1 SCCPDH SCGB1D2 SCML1 SCN4A SCP2 SCPEP1 SCYL2 SDAD1 SDC4 SDHAF3 SDHB SEC22A SEC23A SEC23IP SEC24A SEC24C SEC61A1 SEC61B SEC61G SECISBP2 SEH1L SELENBP1 SEMA4C SEMA4D SEMA4F SEMA6B SENP7 SEPHS1 SEPHS2 SERBP1 SERF2 SERPINB13 SERPINF1 SETD1B SETD3 SETMAR SEZ6L SEZ6L2 SF3A3 SF3B3 SGCA SGCB SGPL1 SGSM2 SH2B3 SH3BGRL3 SH3BP4 SH3BP5 SH3GL2 SH3GLB2 SH3PXD2A SHARPIN SHB SHLD2 SHMT1 SHOC2 SHQ1 SIDT1 SIGIRR SIGLEC7 SIGLEC9 SIGMAR1 SIK3 SIM1 SINHCAF SIRT2 SIRT4 SKIC2 SKIC8 SKP2 SLC11A2 SLC15A1 SLC16A4 SLC16A5 SLC19A2 SLC1A4 SLC22A4 SLC22A5 SLC23A2 SLC24A3 SLC25A11 SLC25A3 SLC25A32 SLC25A36 SLC25A37 SLC25A46 SLC25A5 SLC25A6 SLC26A2 SLC2A1 SLC2A4RG SLC2A6 SLC2A9 SLC30A5 SLC30A9 SLC31A1 SLC35A2 SLC35B1 SLC35C1 SLC37A4 SLC38A1 SLC38A7 SLC39A4 SLC52A1 SLC5A1 SLC5A6 SLC6A16 SLC6A9 SLC7A1 SLC7A4 SLC7A7 SLC8A1 SLC8A2 SLC9A2 SLC9A8 SLCO4A1 SLIRP SLIT1 SLK SMAD2 SMAD9 SMARCA4 SMARCAL1 SMARCB1 SMARCC1 SMC1A SMC4 SMG1 SMG9 SMIM7 SMOX SMUG1 SNAPC1 SNAPC5 SNF8 SNRK SNRNP25 SNRNP40 SNRPA SNRPC SNRPD3 SNRPE SNRPF SNRPG SNRPN SNU13 SNUPN SNX1 SNX17 SNX6 SNX7 SOAT1 SOCS1 SOD3 SON SORD SORL1 SOX12 SOX21 SP1 SPAG16 SPAG7 SPATA20 SPATS2L SPC25 SPCS1 SPG21 SPI1 SPON2 SPR SPRR1A SPRR1B SPRYD7 SPTAN1 SPTBN4 SQSTM1 SREBF2 SRP54 SRPK3 SRPRB SRPX2 SRR SRRM1 SRSF1 SRSF3 SRSF6 SRSF7 SSB SSH1 SSH3 SSNA1 SSR1 SSR2 SSRP1 SSX7 ST3GAL6 ST8SIA3 STAP1 STARD13 STARD5 STARD7 STAT2 STAU1 STIL STIM1 STK25 STK38 STK4 STMN1 STMN4 STON1 STRADA STRN STS STUB1 STX4 STX7 STXBP6 STYXL1 SUB1 SUCLA2 SUCO SUGCT SUN2 SUOX SUPT16H SUPT20H SUPT7L SUV39H1 SUZ12 SWAP70 SYNCRIP SYNE2 SYNGR2 SYNJ2 SYP SYPL1 SYT13 SYT5 SZT2 TAB2 TACC3 TADA3 TAF11 TAF13 TAF1C TAF4 TAF4B TAPBPL TARBP1 TASL TASOR2 TBC1D17 TBCB TBCCD1 TBL2 TBP TBR1 TBX5 TCAF1 TCERG1 TCF15 TCF7L1 TCIRG1 TCN1 TCOF1 TDP1 TEAD3 TECR TEFM TENT4A TESK1 TET3 TFAP2A TFB1M TFDP1 TFDP2 TFF3 TFG TGDS TGFBI THAP12 THBS2 THOC7 THUMPD1 THUMPD2 THY1 TIMCC TIMELESS TIMM10 TIMM13 TIMM8A TIMM9 TIMP1 TJAP1 TK1 TLCD3A TLE1 TLE3 TLL2 TLR5 TM2D1 TM4SF1 TM4SF5 TM6SF1 TM9SF2 TM9SF3 TM9SF4 TMA16 TMBIM6 TMCO1 TMCO6 TMED10 TMED2 TMED3 TMEM106B TMEM109 TMEM123 TMEM127 TMEM134 TMEM144 TMEM147 TMEM14A TMEM187 TMEM222 TMEM231 TMEM242 TMEM255A TMEM258 TMEM267 TMEM70 TMEM97 TMPO TMPRSS2 TMPRSS3 TMX4 TNC TNFRSF11A TNFRSF12A TNFRSF21 TNFSF13 TNFSF8 TNIK TNIP1 TNIP2 TNN TNRC6B TNS4 TOM1L1 TOMM20 TOMM34 TOMM40 TOP2A TOP3B TOP6BL TOR1AIP1 TOR3A TP53I11 TPI1 TPPP3 TPX2 TRAF1 TRAF3IP2 TRAF4 TRAM2 TRAPPC13 TRAPPC3 TRAPPC4 TREM2 TRIB1 TRIB3 TRIM13 TRIM23 TRIM28 TRIM31 TRIM32 TRIM44 TRIM45 TRIM46 TRIM62 TRIM68 TRIP10 TRIP11 TRIP6 TRMT112 TRMT61B TRPC6 TRPM1 TRPM4 TRRAP TSC1 TSKS TSKU TSLIG3A TSPAN14 TSPAN15 TSPAN3 TSPAN32 TSPAN6 TSPAN9 TTC1 TTC13 TTC31 TTC9 TTF2 TTI1 TTI2 TTK TTLL1 TTYH1 TUBB TUBB4B TUBB6 TUBG1 TUBGCP3 TUFM TUG1 TULP3 TUT7 TWIST1 TXLNA TXN TXN2 TXNDC15 TXNDC9 TXNIP TXNL4A TXNL4B TXNRD1 TYMS TYR TYRP1 TYW2 U2AF2 U2SURP UBA2 UBA52 UBA6 UBAC1 UBAP2L UBE2E1 UBE2G1 UBE2G2 UBE2I UBE2L6 UBE2M UBE2O UBE2Q1 UBE2S UBE2W UBE3B UBE3C UBE4B UBN1 UBR4 UBR5 UCK2 UGCG UGP2 UGT8 UNC13A UNC13B UNG UNKL UPF1 UPK1A UQCC1 UQCRC2 UQCRFS1 UQCRQ URB2 URGCP URI1 URM1 USE1 USO1 USP13 USP20 USP22 USP27X USP33 USP34 USP9X UTP3 UTRN UXT VAMP3 VAMP7 VAMP8 VAPB VASH1 VAV1 VCL VCPIP1 VDAC1 VDAC2 VEGFC VEGFD VGLL4 VHL VIM VKORC1 VPS26A VPS35 VPS35L VRK1 VSIG4 VTI1B VWA1 WAC WARS1 WARS2 WDHD1 WDR1 WDR74 WDR77 WDR82 WEE1 WFDC1 WLS WNT5A WNT6 WRN WSB1 WSB2 WSCD1 XAB2 XDH XPO1 XPO6 XPOT XRCC5 XYLT1 YARS2 YBX3 YIPF3 YJU2 YKT6 YPEL1 YTHDF3 YWHAQ ZBTB48 ZC3H11A ZC3H13 ZCCHC24 ZCCHC8 ZCWPW1 ZDHHC18 ZDHHC6 ZDHHC7 ZFP2 ZFP36L2 ZFP37 ZFPM2 ZKSCAN7 ZMAT4 ZMAT5 ZMYM4 ZMYND10 ZNF117 ZNF135 ZNF165 ZNF219 ZNF225 ZNF232 ZNF250 ZNF263 ZNF264 ZNF268 ZNF273 ZNF33B ZNF34 ZNF391 ZNF423 ZNF428 ZNF446 ZNF484 ZNF506 ZNF529 ZNF550 ZNF552 ZNF576 ZNF623 ZNF654 ZNF667 ZNF688 ZNF750 ZNF75D ZNF79 ZNF93 ZNHIT1 ZNHIT2 ZNHIT3 ZNRD2 ZSCAN16 ZSCAN32 ZWILCH ZWINT
